Paper: PMC3914728
Source: Rummagene, which extracts columns of genes from supplementary tables. Genes are given as human symbols even where the study used another organism, and not in the table's order.

Column: nihms549087.nxml--Nonclassically_secreted_protein
Caption: of a short form of synaptotagmin 1 in the nonclassical export of FGF1 [21] (**Table 1**)  Nonclassically released vascular regulatorsIL1βIL33HMGB1Tissue transglutaminaseFGF1FGF2IL1αGalectin 1Annexin 2S100A4S100A7IL18EMAPIISphK1
Genes (8): FGF2, FGF1, AIMP1, IL18, HMGB1, IL33, S100A4, S100A7
